Paper: PMC7739180
Gene lists read by software from the paper's tables and supplementary files (Rummagene). Names were converted to human gene symbols, whatever the organism studied; row order is not kept.

Column: mmc3.xlsx-validated_target_genes-Validated_target_genes_from_mirWalk_2_0_in_humans_and_rodents
Caption: Supplementary Table 3List of validated target genes from mirWalk 2.0 in humans and rodents
Genes (697): ABCB10 ABL1 ACP2 ACSL4 ACVR1 ADAM9 ADO ADPGK ADPRHL1 AFF4 AK2 AKIRIN1 ALG9 ANAPC5 ANKRA2 ANKRD26 ANPEP ANXA1 AP2A1 AP2S1 AP3S1 APEH APLP2 ARF6 ARG1 ARID3A ARPC5 ARPP19 ASB3 ASCC3 ATL2 ATM ATOX1 ATP2A2 ATP6V1B2 ATP6V1C1 ATP8A2 ATRX ATXN10 AVEN AVL9 AZIN1 B4GALT1 B4GALT5 BAG4 BAHD1 BAX BAZ1B BCL11A BCL2L1 BCL9 BDNF BECN1 BLTP3A BMS1 BTBD1 BTBD7 C1D C5orf15 C8orf76 CAMKV CAND1 CAPN2 CARS1 CASP3 CAST CAT CAVIN3 CBFB CBX2 CBX3 CCDC71L CCNF CCPG1 CD2AP CD44 CD99 CDC123 CDC20 CDC37L1 CDC7 CDCP1 CDH1 CDH2 CELSR3 CEP350 CEP72 CFDP1 CHD1 CHST15 CIAO2A CIRBP CLCC1 CLEC4D CNDP2 CNOT9 CNP CNPY4 COPS7B CORO1C CPEB4 CPNE8 CPOX CPSF1 CPSF3 CPSF4 CREG1 CREM CSNK1G1 CSNK1G2 CSNK1G3 CTNNB1 CTNND1 CTSL CXCL11 DAG1 DARS2 DBF4 DCTN4 DCUN1D1 DDAH1 DDX10 DDX50 DERL1 DHX33 DHX36 DHX40 DHX8 DNAAF5 DNAJA1 DNAJA4 DNAJB1 DNAJB4 DNAJC2 DNAJC3 DOCK7 DPY19L1 DROSHA DSG2 DTL DYNC1LI1 DYNLT3 EDC3 EED EEF1A1 EEF2 EGFR EIF1 EIF2B1 EIF2B4 ELMOD2 ELOVL5 EML4 ENPP4 ENTPD1 EPB41 EPG5 ERG ERLIN1 ERP44 ESR2 ESRRA EXOC2 EXOSC10 EYA2 FAF2 FAHD1 FAM81B FAM8A1 FAM91A1 FANCF FANCL FBN1 FBXO45 FDX1 FNDC3B FOXA1 FOXD1 FOXG1 FOXN2 FRG1 FRS2 FSCN1 FUCA1 FXR1 FXR2 FYCO1 FYTTD1 G3BP1 GAB1 GABARAPL2 GALNT1 GALNT7 GATAD2B GATC GCLC GCSAM GGCT GIGYF1 GLCE GLIPR1 GLRX GLRX3 GMFB GNA13 GNAI2 GNG2 GNG5 GOLGA1 GOLGA8B GPD2 GPRC5A GRPEL2 GTF2E2 GTF2H1 GTF2H2 GTF2H2C GTF3C4 GXYLT1 H1-1 H6PD HABP4 HDAC1 HDGF HECTD1 HHIPL1 HIC2 HINT3 HK1 HNRNPA1 HNRNPA1L2 HNRNPM HSPA5 IDH1 IER5 IFNAR2 IFNE IFRD1 IFRD2 IGF1R IKBIP IKZF2 IL1A IL21R INTS11 INTS6 IP6K3 IQCB1 IREB2 ITGA2 ITGA6 ITGB4 ITPRIP ITPRIPL2 JADE3 JAK1 JDP2 JOSD1 JUN JUP KBTBD6 KCNN4 KDM3A KIDINS220 KIF11 KIF5B KLF10 KLHDC10 KPNA1 KPNA4 KPNA6 KREMEN1 KRT6B KRT77 KRT85 LARP1 LARP4 LARP4B LCLAT1 LCOR LCP1 LDLR LHFPL2 LIFR LIG3 LIMCH1 LIN28B LIN7C LMBR1L LMNB2 LPCAT1 LRRC8B LRRC8C LRRC8D LRRFIP1 LRRN1 LSM1 LSM12 LSS LTN1 LYPLAL1 MAK16 MAN1A2 MAN2B1 MAP1LC3B MAP1LC3B2 MAP2K3 MAPK1 MAPK8 MARCHF4 MARCHF5 MARCHF6 MARCKSL1 MAST3 MAT2A MBNL1 ME3 MEAK7 MED29 MET MFAP3 MGST2 MIA3 MIB1 MIER3 MKRN3 MLH1 MLLT11 MLXIP MOGAT1 MOSPD2 MPDU1 MPP2 MRE11 MRO MRPL28 MRPS5 MSANTD4 MSL2 MTDH MTF2 MTR MTX3 MYBL2 MYLIP MYO10 MZT1 N4BP2 NACC2 NAP1L1 NAPG NCEH1 NCKAP1 NCOA3 NDE1 NDEL1 NDFIP1 NDUFA12 NDUFAF1 NDUFV3 NEUROD1 NFAT5 NFU1 NHERF2 NIFK NIP7 NOL8 NOL9 NOP14 NOTCH1 NPR3 NR2F6 NRBP1 NT5C1B NT5C3A NT5E NUCB1 NUCLEOLIN NUFIP2 NXT1 OGDH OGFOD1 OPHN1 OSBPL8 OTUD4 P4HA2 PABPC1 PAFAH1B2 PAICS PAIP1 PAK1IP1 PAWR PBRM1 PCDH10 PCGF5 PCMTD2 PCNA PCNT PDCD10 PDLIM7 PEG10 PER2 PES1 PEX11B PGGT1B PGM1 PGM3 PGPEP1 PHB2 PHF13 PHLDA2 PHTF2 PICALM PIK3C2B PIK3CD PKM PLA2G4A PLEKHO2 PLIN3 PLSCR1 PLXNA1 PNMA1 PNMA2 PNPO POGLUT3 POLR2B POLR2C POLR3E PPA1 PPARGC1B PPID PPOX PPP1CC PPP1R10 PPP1R12A PPP1R15B PPP1R2 PPP2R1B PPP2R2A PPP2R5C PPP3CA PPP3CB PPP3R1 PPTC7 PRDM1 PREPL PRIM1 PRKAA1 PRKAR1A PRMT1 PRP4K PRPF19 PRPF40A PSMD7 PSME4 PTAR1 PTBP1 PTGFRN PTMS PTP4A1 PTPA PTPRK PTRH1 PYCR2 QRFPR RAB10 RAB14 RAB21 RAB27B RAB34 RAD23B RAP1B RARS2 RASGRP3 RBFOX1 RBFOX2 RBM34 RBM5 RBMS1 RBMS3 REEP5 RETSAT REV3L REXO1 REXO4 RFT1 RHOB RHOF RND3 RNF122 RNF135 RNF138 RNF220 ROCK2 RPA2 RPN2 RPP14 RPP40 RPRD1A RPRD1B RPS17 RRM2 RRP15 RRP36 RUBCNL RUNX2 S100PBP SACS SAE1 SAMD9 SAMHD1 SAMTOR SBF1 SCAF1 SCD SCML2 SCYL1 SDCBP SEC11A SEC11C SEC23A SEC24A SEC24B SEC61A2 SEC62 SELENOI SEMA6A SEPTIN7 SERPINB5 SERPINC1 SERPINE1 SERPINE2 SETD3 SETD5 SF3B3 SFXN1 SH3GL1 SH3PXD2A SHROOM3 SIKE1 SIX4 SKIDA1 SLC12A2 SLC12A4 SLC33A1 SLC35C1 SLC35G2 SLC38A1 SLC38A2 SLC38A5 SLC38A7 SLC4A10 SLC4A7 SLC7A11 SLC7A5 SLFN5 SMAD1 SMARCA1 SMCHD1 SMN1 SMN2 SNAI1 SNX3 SOBP SOCS1 SOCS3 SOD2 SON SOX12 SOX4 SP4 SPCS3 SRPRA SRSF7 ST3GAL5 STAU1 STRIP1 STRN STUB1 STX12 STX16 STX7 SUCLA2 SYPL1 SYT4 TAF4B TANK TAOK1 TAPBP TBC1D10B TBC1D4 TBCB TBPL1 TELO2 TENT4B TFDP1 TGFA TGFBI TGM2 THBS1 THEM4 THUMPD1 TIAL1 TICAM2 TIMM10 TIMM17A TIMM8A TIMM9 TM9SF1 TMCO1 TMED1 TMED10 TMED2 TMED3 TMED5 TMED7 TMEM192 TMEM41B TMEM59 TMEM87A TNFAIP2 TNFRSF10B TNPO3 TNRC6A TOM1 TOMM5 TP53 TPBG TPI1 TPRG1L TRAPPC14 TRIM23 TRIM28 TRIO TRIP12 TRRAP TSPYL1 TUBA1B TUBB3 TUBB4B TWF1 TXNDC5 UAP1 UBE2H UBE3C UBL3 UBN1 UBXN4 UFM1 UGDH UHRF2 URM1 USE1 USP16 USP37 USP5 UTP11 UTP15 UTP6 VAMP3 VAPA VASH1 VCF1 VIM VPS33A VPS35L VPS41 VWA8 WDFY2 WDR12 WDR74 WDR75 WDR82 WNT5A XPO1 XPO7 XPOT YBX3 YRDC YWHAE YWHAZ ZBTB39 ZCRB1 ZDHHC20 ZFAND5 ZFPL1 ZMYND8 ZNF200 ZNF264 ZNF324 ZNF460 ZNF507 ZNF543 ZNF638 ZNRF1 ZSCAN29 ZXDB
